Gene lists read by software from the paper's tables and supplementary files (Rummagene). Names were converted to human gene symbols, whatever the organism studied; row order is not kept.

Genes (150): MGST2, LPCAT1, SACM1L, GSG1L, GET1, MGAT5B, C6orf47, BCAP31, TBC1D20, CATSPERH, TMEM170B, ABHD16A, TBC1D9B, GRIA2, EMC3, TMEM204, ENTPD2, GRIN2B, ARSH, OSTC, CNIH3, APOL6, CNIH4, NDFIP2, TMEM35B, TMEM170A, TMEM222, GRIA4, SLC27A4, GRID2, TMEM177, DMXL2, NKG7, RPN2, SDR42E2, TMEM178A, GRIK1, TMEM220, POPDC1, OMA1, SLC31A1, GRIN2A, DGAT2L6, SLC27A1, GRIK4, TMEM235, CYP19A1, GDAP1, ITPRIPL2, SLC27A6, TMEM243, RNF170, ASIC4, POPDC2, ADAM20, AWAT2, NDFIP1, SNX19, GRIK3, ENTPD8, CYP4F2, TMEM114, GRIN3B, GRIN2D, ENDOD1, HSD17B2, GRIN1, STUM, SDHD, TIMM23, LPCAT2, ST7L, TMEM160, RAB5IF, BRI3BP, CLDND2, LPCAT4, PGAP4, TMEM151B, SNX14, ESYT1, APOL2, POPDC3, TMCO4, NLRP3, SLC27A2, TMEM11, RNF5, TMEM254, SLC31A2, TMEM109, EMP2, FAM8A1, GRIK5, ODF4, IGSF1, LIM2, SEC63, ST7, GRID1, CLRN2, TMEM178B, TMEM129, TEX2, RNF103, TMUB2, PVRIG, SGPL1, TMEM239, CNIH2, AGPAT1, CLCC1, P2RX7, GRIN2C, LHFPL2, SDR16C5, STS, BCAP29, RUSF1, CYP2D6, AADACL4, CYP20A1, TVP23C, MYEOV, GRIA1, ARL6IP6, TMEM250, TIMM17B, TMEM18, ST8SIA5, PERP, TIMM17A, MOGAT3, CD163L1, EMC6, CYP4F12, DAD1, CYP4F11, GSG1L2, GRIA3, CYP7B1, CAMLG, TMEM179B, CNIH1, TMEM151A, GRIN3A, SDHC, TMEM218, GRIK2, TMEM244
Column: Table_2.XLSX-Dataset-Gene_names_primary
Caption: Click here for additional data file

Genes (20): TMEM160, TMCO4, CATSPERH, TMEM235, TMEM114, MYEOV, ITPRIPL2, TMEM220, TMEM178B, TMEM151B, TMEM254, CD163L1, TMEM151A, TMEM239, TMEM222, GSG1L2, NKG7, FAM8A1, TMEM244, TMEM218
Column: fcell-07-00386.nxml--Uncharacterized
Caption: the ER, and expressed in specific tissues, including the cerebral cortex, testis, and spleen (**Table 1**)  Selected uncharacterized proteins with interacting proteins3 TM proteinFAM8A1TMEM235TMEM151BTMEM151ATMEM178BTMEM244GSG1L2TMEM262TMEM239TMEM114TMEM218TMCO4TMEM220C6ORF47TMEM222C16ORF58CD163L1NKG7TMEM254MYEOVTMEM160ITPRIPL2

Paper: PMC6987440
